Paper: PMC5462927
Source: Rummagene, which extracts columns of genes from supplementary tables. Genes are given as human symbols even where the study used another organism, and not in the table's order.

Column: fgene-08-00068.nxml--Gene_ID
Caption: examples of interesting candidates of positive selection in KEASZ following their biological roles (Table **8**)  Candidate genes within the KEASZ overlapping genome-wide SNP and Hp candidate signatures of selection regionsCSF3CCR7RXFP2RARASPATA24SPAG7DNAJC8DNAJC18HSPA9HSPB9LEMD3LOX
Genes (12): HSPA9 DNAJC18 SPAG7 DNAJC8 HSPB9 SPATA24 RXFP2 CCR7 CSF3 LEMD3 LOX RARA

Column: Table13.XLSX-EASZ-Unnamed_4
Caption: Within the 35 overlapping candidate regions, 185 genes are identified (Supplementary Table **13**)  Click here for additional data file
Genes (126): FERMT1 NAGLU LSM14B ATAD2B REEP2 RPA2 KDM3B ATP6V0A1 PROB1 RAPGEFL1 WIPF2 GP1BA MTG2 GPCPD1 PPP1R1B GPX4 NR1D1 SRFBP1 TBKBP1 WDFY2 ERC2 PSMC3IP PGAP3 C17orf107 SS18L1 RARA KCNH4 TSPOAP1 DNAJC18 EIF4E3 LRRTM2 MSRB3 CASC3 TBX21 TOP2A GMEB1 THRA CAMTA2 SLC25A11 PSD2 KLHL29 PNMT SPATA24 YTHDF2 HBEGF TNFAIP3 SMPDL3B HSPA9 UBE2D3 TUBG1 PROK2 RETREG3 MZB1 SCIMP RCC1 CHRNE HCRT PSMD3 SIL1 COASY HSPB9 BMP2 KPNB1 GHDC WIF1 SLC4A9 RNF43 MARCO MINK1 INTS6 CAVIN1 EYA3 CEP120 STING1 IGFBP4 CSF3 MED18 THEMIS2 LOX STAT5A PTAFR MED1 HSD17B1 TCAP SERPINE3 XKR8 PURA SESN2 ETF1 TBC1D30 HBS1L RXFP2 SUPT4H1 LEMD3 DNAJC8 ALDH8A1 SP2 ENO3 PFDN1 MED24 PAIP2 STAT3 PHACTR4 HRH3 CTNNA1 EGR1 DHRS12 SLC23A1 KIF1C CDC6 SPAG7 STARD3 ZFP3 INCA1 NRG2 STAT5B TNS4 MLX CYSTM1 CXXC5 CDK12 TRNAU1AP KAT2A IGIP NEUROD2 CCR7

Column: Table13.XLSX-East_African_shared-Associated_Gene_Name
Caption: Within the 35 overlapping candidate regions, 185 genes are identified (Supplementary Table **13**)  Click here for additional data file
Genes (42): PHACTR4 SUPT4H1 HBS1L MED18 YTHDF2 PROK2 TBKBP1 RPA2 PNMT DHRS12 TSPOAP1 FERMT1 SESN2 TNFAIP3 RNF43 EYA3 SMPDL3B SP2 TCAP BMP2 CEP120 NEUROD2 RCC1 KPNB1 ALDH8A1 STARD3 DNAJC8 PPP1R1B XKR8 PGAP3 GMEB1 SRFBP1 GPCPD1 LOX TRNAU1AP MED1 PTAFR CDK12 EIF4E3 WDFY2 THEMIS2 TBX21

Column: Table13.XLSX-East_West_African_shared-Associated_Gene_Name
Caption: Within the 35 overlapping candidate regions, 185 genes are identified (Supplementary Table **13**)  Click here for additional data file
Genes (21): LEMD3 SCIMP SPAG7 RXFP2 ZFP3 SLC25A11 ENO3 INCA1 MARCO PFN1 CAMTA2 C17orf107 MSRB3 WIF1 MINK1 CHRNE TBC1D30 GP1BA KIF1C RNF167 ERC2

Column: Table12.XLSX-Sheet2-Unnamed_4
Caption: reference genome, 518 genes are found within 133 of these sweep regions (Supplementary Table **12**)  Click here for additional data file
Genes (339): ATP6V0A1 TTLL1 PCDHB4 TTLL8 YBX2 RNF43 LIAS PANK2 KAT2A RXFP2 STAT5A ZFP3 PTAFR PPM1D SMOX PCDHB15 INCA1 EIF4E3 LRRTM2 HRH3 TNFAIP3 ACTB FBXL18 HELB SPTBN2 PTPRG IL2 IFITM5 MLX OR5D13 IGF1 TNK2 C17orf107 SLC23A1 ASGR2 RP9 PSMC3IP ETF1 ADGRL4 ASGR1 VEZT BRD1 BCAS3 HNRNPU GABARAP HSPA9 PIM3 ARRDC3 ALDH8A1 REEP2 PLS1 IL17REL PKD2L1 RAPGEFL1 PDS5A RARA DNAJC8 XKR8 SUPT4H1 PAH TBKBP1 CLSTN1 SACK1H CTDNEP1 TCAP MZB1 EAF2 NAGLU COASY PURA TP53 GNPDA1 IL18R1 RPA2 PCDHB8 MLC1 HAL GSDMD CNOT6 HCRT TBC1D30 DELE1 CDC6 ALG12 ATRN DIAPH1 TERF2 ENO3 SCIMP LTA4H TOP6BL RUNX2 CPOX HPSE KLB SS18L1 STAT3 FSCN1 TRNAU1AP RBM4B LOX SHLD1 RNF216 TFRC GLDN GTPBP10 TRABD CTNNA1 KHDRBS2 ACAP1 STARD3 SLC41A2 PAQR8 WRAP53 SH3GLB1 MINK1 SLC4A9 ENPP2 PACSIN2 TRPC1 PDE3A SESN2 STAT5B TECRL DTX3L PYCR3 SNTB2 TUBG1 DNAJB1 CHMP4C PCDHA13 ZCWPW2 CLCA4 RCC1 ATP1B2 HBS1L PTF1A RNF24 PHACTR4 RELL2 WDFY2 KLHL29 DLG4 IFITM1 NT5C3A CAVIN1 CXXC5 ATAD2B NAPRT PROK2 WASHC4 MED24 MAD2L1 MARCO CCDC166 KDM3B TIGD5 ADRA1D IL2RA MIX23 CNOT6L CEP120 CYP2S1 MAVS UTP4 PSMD13 WIPF2 HBEGF KIF18A CCR7 SPAG7 METTL15 KIF3A FKBP9 GRIP1 HUS1 CHGB NLRP6 CSTA AFTPH EGR1 MRPS18C PPP1R1B NOPCHAP1 MSRB3 UGDH PCDHGB2 RBM17 FGD6 ARSJ SIRT3 PANX2 LSM14B PCDH1 IL18RAP SGPP2 ALDH1L2 WRN TNS4 NCAM2 PCDHGA5 COX20 FAU HMGA2 INTS6 MED1 EYA3 IGIP RETREG3 PCDHB1 NECTIN3 PCDHB14 NRG2 PGAP3 PCDHB7 SP2 RTN4 MTG2 ALCAM PARP9 FLT4 IRX5 PHF23 SMPDL3B SNX16 ODF2L GHDC NEUROD2 CASC3 PFDN1 IL4 DHRS12 TBX21 CHRNE PCDHGB1 THEMIS2 CYB5B GMEB1 PARP14 FERMT1 ACADVL PCDHB16 EML6 RANBP17 SLC9A4 SMIM14 DVL2 CSF3 WIF1 MAPK15 HSPB9 ESR2 CYP2B6 PCDHGA2 PIK3CD PNMT CLDN7 MOV10L1 BMP2 CYSTM1 TSPOAP1 IL33R AMDHD1 SERPINE3 FHIT SRFBP1 CDH10 ARAP3 PRAME UNC13B PCDH12 UBE2D3 IGFBP4 PGGHG UBE2K CLCA1 MOXD1 SYNE2 YTHDF2 STING1 PAIP2 TAF7 SCRIB CDH4 WWP2 LGALSL PDF NR1D1 PROB1 KCNH4 KPNA1 ERC2 PSMD7 CACUL1 SIL1 ZNF623 THRA LLPH BBS9 KPNB1 CRELD2 SLC2A4 MROH6 MASP1 SLC25A11 MED18 RASA1 LEMD3 NIP7 HSD17B1 SLC25A33 CAMTA2 KIF1C GPCPD1 SPATA24 IRAK3 RNF14 TMEM201 ELP5 DNAH2 HSPBAP1 PCDHB6 EPHA7 CDK12 FAM162A PSMD3 PSD2 GP1BA ZC3H3 CLCA2 DNAJC18 PCDHGA7 GPX4 GFUS GPS2 RPL23A EFNB3 TOP2A STX7

Column: Table16.XLSX-SNPs-Unnamed_2
Caption: found monomorphic. A total of 668 SNPs and 32 indels were detected (Supplementary Table **16**)  Click here for additional data file
Genes (11): LEMD3 HSPA9 RARA SPAG7 SPATA24 DNAJC18 CCR7 CSF3 DNAJC8 RXFP2 LOX

Column: Table16.XLSX-INDEL-Gene_ID
Caption: found monomorphic. A total of 668 SNPs and 32 indels were detected (Supplementary Table **16**)  Click here for additional data file
Genes (6): RARA DNAJC8 LEMD3 SPATA24 RXFP2 DNAJC18

Column: Table9.XLSX-KEASZ-Unnamed_4
Caption: regions included 1,024 genes based on the UMD3.1 bovine reference genome annotation (Supplementary Table **9**)  Click here for additional data file
Genes (670): MZB1 SNCAIP NKX2-2 NUP58 C1QL1 ILKAP CAVIN1 KRT12 SLC30A3 IFNLR1 SAP18 CDC42EP1 GRHL3 VPS26C RPL19 TRAF4 THBS2 ERP44 SLC39A14 VSX1 CHRNA2 LGALS1 CST8 NRBP1 MSRB3 PHF10 MTURN SRSF10 SERPINB7 CNTD1 NABP2 PTGES3 RNF6 KCNJ6 RALGAPA2 SAMSN1 ZBTB37 INTS1 ZFP3 VAPB DNASE1L3 WIF1 OLIG3 MAB21L4 KRT40 PROB1 MARK1 RPL11 PTPRB B4GALT1 MIEN1 LASP1 STXBP5 NRG2 PROK2 FUCA1 CFAP61 TRIM37 SCIMP ADCY3 CACNA1C ARL5C TAF13 STARD3 NUFIP2 PTK2B TTC3 PSD2 GP1BA DTNB TBX21 TRIOBP SUPT4H1 PRR15 CDC6 PIEZO1 TRIM69 HMGCL FZD2 SNX2 CRHR1 LRRC10 MTMR4 PITRM1 GPN1 MYO1A CYB561D1 STAT5A KLHL3 SGK1 WNT5A PSRC1 SNX24 MYL6 NR4A3 MDH1 FAM222B FKBP1B RNF166 NRIP1 ENPP1 BANP CFAP20DC N4BP2L1 BBS9 KCTD6 APCDD1L NCOA1 KIZ HLX KL SERPINB12 KLHL29 AMPD3 CCDC85A PPM1G PSMA5 MPHOSPH8 GPCPD1 KRT28 IL22RA1 OSBPL2 LAMA5 GALNT12 MYBPHL XKR5 SNAI3 FAM228A TNFRSF11A NEK8 WNT3 THAP4 SPATA24 SPINK4 TSHZ2 RDH16 LRRC3C EMILIN1 CNOT2 MYO18A MED18 IL23A KRT23 AMIGO1 PPP3CC NXT1 IL17B RAPGEFL1 GJB6 MAP2K4 MED23 CSF3 VEGFC PGAP3 GGA1 RAD51C PPP1R1B FCRL1 HSF5 BOK CD5L KCNMB4 NKX2-4 SERTM1 PEBP4 PATL2 ATRAID RCC1 RARA MED24 MICU2 FRY SERPINB5 XRN2 OTOS PRR30 ZNF705A TPRG1L STAT6 CTDSPL2 ERC2 MYOM3 SDR9C7 HBS1L BABAM2 PCSK2 SH3TC2 SF3B6 EZH1 SBF2 ASB1 BANF2 RNF141 ORMDL3 APMAP ABHD6 PAX1 PRDM6 XKR8 RNPEPL1 RIPPLY3 TUBG1 HACD4 NAGLU NAA20 ARG1 IFT172 CAMTA2 XRCC4 NDUFA10 SMARCC2 GSDMB VPS54 ESPNL UBXN2A CAD DNMT3A SCLY ARID1B CCR10 PLEKHH3 NAB2 SLC25A11 ACSS1 GSDMA PPM1E EIF3J NEMP1 PELI1 SNUPN PHLPP1 RBM44 LEMD3 SPART ATP6V0A1 KRT27 CHMP5 MINK1 PFKP FASLG UGP2 PLXNC1 CFAP276 TP53I3 TRIM35 WDR47 FOSL2 PSME3 SYPL2 SH3BP1 TEX14 CDS2 STARD13 HSD17B1 ENTPD6 CCR7 ATP12A RBKS CENPL KRT10 GPC1 TRIM54 ARHGEF37 TNFAIP3 ATP6V1E1 ATAD2B IGIP SNX33 EFTUD2 ATP5F1B LSM14B IL17D PDHB GPR146 SDF2 CRNKL1 ZNF469 UCN MEGF6 FBXO47 ZNF217 DYRK1A GJB2 C1orf115 ELOA TTC7B FLNB SPG11 GZF1 MTMR6 AGXT SIM2 CRYL1 PROKR2 DSTN SLC5A6 PIPOX CAPN10 ADRA1A KRT24 NPEPPS PNMT CST7 CHRNE PDE12 PNRC2 SORT1 TSPOAP1 DOCK8 CDK12 CCT2 ARF4 BID PRIM1 ADA2 CTU2 SMARCE1 RPS6KA5 DENND6A LYVE1 STPG1 PDXP PXK PSMC3IP GJA3 SUCO PASK EFR3B PROCA1 GNAI3 ADRM1 IL17RA PIGN STK25 WRAP73 PLEKHA8 FCRL3 MICAL3 WDPCP ABHD1 C6orf120 CHLSN MYL6B ATXN7L2 PHACTR4 B2M SEPTIN4 ZDHHC20 SS18L1 CHN2 BECN1 MIP EPHX2 DNAJC5G KRT26 TUBA8 SAMD3 ERBB2 ITGA2B CSPG4 GFAP ABLIM3 VPS25 RELCH PEX26 MVD STX17 G6PC1 EYA3 CEP120 TMEM167A SYNDIG1 COL15A1 FKBP14 KPNB1 FAM171A2 AGPAT5 ERFE FNDC4 TUBG2 DBF4B PPIC POMC TCAP TLCD1 ZBTB39 IRAG1 CPAP RBM11 PDS5B CCNY FBXL20 FOXD4L1 CNTNAP1 EIF2B4 KRTAP3-1 MAD1L1 CENPO WDR27 AOC2 SPINK5 PARP4 KIF1A PSMB1 KRT20 DNAJC27 CEP83 IFI35 ENO3 MCPH1 IFT54 FAM107A EEF1AKMT1 ERAL1 MARCO GPR61 RNF41 ID3 SLC23A1 DCAKD SORBS3 ERMARD GCKR KDSR IGFBP4 SMPDL3B RAMP2 CLCC1 CS MEIOC IL17C UBE2D3 ZNF18 ZNF512 EIF4E3 YEATS4 MFSD2B TP73 GTF3C2 ACKR5 RNF17 RUNDC1 SLC39A5 HLCS MED1 RFC3 NSF MGME1 RRBP1 PTAFR GPSM2 HRH3 CGREF1 IL17RD SRFBP1 ATG4B DLL1 BLTP2 CYP24A1 CSTL1 ELAPOR1 HIGD1B ESYT1 RAB22A POLR3D KIF1C PPP1R7 WDFY2 ASB14 MLX BCL2 ELFN1 KRTCAP3 SNED1 PSMD3 FRS2 INVS SMU1 SHISA2 BCAS1 APOF CCNA1 GRB7 ACOX2 RASSF2 HES6 C17orf107 DYNLT2 WDCP STAC2 PGM5 PCYOX1L ING5 HSD17B6 FAM120B SCRN1 FAM3D PITHD1 BMP2 VPS4B SPINK6 KIF18B STXBP3 RBMS2 BAZ2A EFEMP1 GOLM2 NR1D1 TOP2A HDLBP NEUROD2 STAT2 LOX DHRS13 OPRD1 COQ10A MRPL57 WIPF2 CASC3 FCRL5 NFIA KHK SERPINB13 CNR2 STMN4 GLS2 EBF1 DNAJA1 DTYMK MLLT3 KLHL20 ANKRD52 TMEM167B SPAG7 SPPL2C ABI1 TMCC3 HESX1 GALE BAG1 CECR2 L3MBTL3 CST11 RPLP2 SERPINC1 CCAR2 CACNB1 SLMAP EGR3 ZNF513 HYCC1 SUPT7L STING1 SUPT6H MYRFL ANKS6 SPMAP1 MAFK FOCAD GPATCH8 TAC3 GPER1 RAB34 DNAJC18 TMEM184A DNAJC11 INCA1 FLOT2 KRT39 LGALS2 SPRYD4 RPP14 DNAJC8 CROCC2 XPO4 CCDC43 BIN3 UNCX TRNAU1AP TMEM242 PSPC1 DNAH9 EN1 BEST3 DARS2 HDHD5 TCF23 ZFPM1 CYBA PAN2 PREB NAPB ANKMY1 CRYBA1 INSM1 SPATA31H1 FTMT SKA3 SEZ6 D2HGDH GPR35 SLC6A9 IFT88 APBB1IP RAD51B KANSL1 ENPP3 BRCA2 MTERF4 PAIP2 MTG2 SLC24A3 CDK8 PIWIL2 COA3 PSMG3 VAT1 CD93 PCNA ADAM11 DPYSL2 APTX HSPA13 IMP3 PHF12 PLCD3 GLRA1 ADM APPL1 AUH AFAP1L1 CXXC5 ALDH8A1 WIPF3 ITSN2 RNF43 TBKBP1 TIMELESS NMT1 STAT3 IKZF3 PURA IL6 PSMA7 ZFAND2A YTHDF2 LATS2 RIN2 TBC1D30 MICALL2 RETREG3 ZC3H18 WNK4 SLC23A2 GMEB1 COASY GJC1 MPV17 SESN2 TNS4 PFN4 CELSR2 SALL1 SNX17 PDSS1 PHYHIP KRT25 THRA PTRHD1 PLXDC1

Column: Table9.XLSX-East_African_shared-Gene_Name
Caption: regions included 1,024 genes based on the UMD3.1 bovine reference genome annotation (Supplementary Table **9**)  Click here for additional data file
Genes (152): BMP2 EEF1AKMT1 GJB2 CFAP61 GJA3 MRPL57 SEPTIN4 TEX14 APCDD1L PHACTR4 L3MBTL3 PCNA TBKBP1 STXBP3 KIZ SPINK5 D2HGDH CDS2 ARL5C MTERF4 NAA20 CEP83 GPSM2 FNDC4 IKZF3 SGK1 PTAFR ATG4B DTYMK EFEMP1 RALGAPA2 INSM1 SPATA31H1 STAC2 PGAP3 EIF4E3 IL17RA SESN2 HDHD5 VAPB RPL19 XKR8 KPNB1 CELSR2 GPN1 GRB7 PAX1 SKA3 FBXO47 GCKR STK25 CDK12 RNF43 SLC23A2 TAF13 SPART GMEB1 ZDHHC20 PROKR2 CCDC85A CPAP RIN2 PPP1R7 OPRD1 CACNB1 CRNKL1 SLC24A3 CFAP276 FBXL20 STARD3 PPP1R1B AGXT SAP18 MAB21L4 BID NKX2-2 MED1 FOCAD TCAP SPMAP1 GJB6 OLIG3 CLCC1 TRNAU1AP LASP1 ERBB2 TBX21 ALDH8A1 EYA3 MICAL3 HSF5 CACNA1C RAD51B ERP44 PROK2 SAMD3 SNED1 ELAPOR1 HBS1L BOK IFT172 LATS2 WDFY2 XPO4 IL17D NKX2-4 KIF1A CROCC2 NEUROD2 DNAJC11 PARP4 CCNA1 GPCPD1 SUPT4H1 THAP4 PLXNC1 RCC1 RBKS MTMR4 SUPT7L PSPC1 PNMT IFT88 ING5 ZNF512 STX17 TMEM167B ATP6V1E1 CRYL1 MIEN1 MPHOSPH8 MICU2 HACD4 WDR47 TSPOAP1 ADA2 AUH MED18 YTHDF2 TNFAIP3 PASK DNAJC8 HDLBP SMPDL3B XRN2 SERTM1 PLXDC1 RAB22A CECR2 NPEPPS BABAM2 INVS

Column: Table9.XLSX-East_and_West_African_shared-Gene_Name
Caption: regions included 1,024 genes based on the UMD3.1 bovine reference genome annotation (Supplementary Table **9**)  Click here for additional data file
Genes (56): ENO3 IMP3 KLHL3 KANSL1 KIF1C INCA1 SNX33 APBB1IP EN1 SERPINB12 C17orf107 PCYOX1L CHRNE TBC1D30 KDSR VPS4B SERPINB7 SNCAIP LOX BCL2 TPRG1L PELI1 WRAP73 FRS2 PDSS1 SERPINB13 MEGF6 BEST3 GP1BA CCT2 IL17B MSRB3 VPS54 ABLIM3 CAMTA2 ABI1 ERC2 WIF1 LEMD3 SLC25A11 AFAP1L1 SNUPN GPATCH8 SPAG7 WNT5A ITGA2B YEATS4 FRY MARCO FAM171A2 LRRC10 CSPG4 SERPINB5 TP73 MINK1 MYRFL
